Paper: PMC8981579
Gene lists read by software from the paper's tables and supplementary files (Rummagene). Names were converted to human gene symbols, whatever the organism studied; row order is not kept.

Column: Table_4.DOCX-0-Cluster_A_1
Caption: B.1 clusters were further explored by examining the gene targets of the constituent miRNAs (**Supplementary Table 4**)  Click here for additional data file
Genes (7): EEF1A1, BCL2, AGO1, MYC, PTEN, DNMT1, HSPA1B
